Paper: PMC4803245
Gene lists read by software from the paper's tables and supplementary files (Rummagene). Names were converted to human gene symbols, whatever the organism studied; row order is not kept.

Column: ott-9-1545.nxml--Gene_symbol
Caption: proteins were reported more than twice and 13 were reported more than three times (**Table 3**)  Detailed information about the 13 differentially expressed proteins reported more than three times in the H&L PCa groupACPPHSPA5VCLACTN1ANXA1AZGP1COL6A2DESFLNALMNAMDH2MYH9TLN1
Genes (13): ACP3, ACTN1, ANXA1, AZGP1, COL6A2, DES, FLNA, HSPA5, LMNA, MDH2, MYH9, TLN1, VCL
